Paper: PMC9853429
Source: Rummagene, which extracts columns of genes from supplementary tables. Genes are given as human symbols even where the study used another organism, and not in the table's order.

Column: Datasheet2.xlsx-Subjective-Subject
Genes (17): RPS13, RPS19, RPS26, HTR1E, RPS23, RPS15, RPS24, RPS25, FAU, RPS27, RPS21, RPS28, RPS20, RPS16, RPS18, RPS29, RPS17
